Gene lists read by software from the paper's tables and supplementary files (Rummagene). Names were converted to human gene symbols, whatever the organism studied; row order is not kept.

Genes (5): IRF6, LTA, TGM2, CD68, ICOS
Column: v1.xml-Table_1-Antibody

Paper: PMC13516814
